Source: Rummagene, which extracts columns of genes from supplementary tables. Genes are given as human symbols even where the study used another organism, and not in the table's order.

Genes (28): ABCC9, ACTA1, ACTC1, ACTN2, ANKRD1, BAG3, CAV3, CRYAB, CSRP3, DES, DMD, EMD, FLNC, LAMP2, LDB3, LMNA, MYBPC3, MYH7, MYL2, MYPN, NEBL, SGCD, TCAP, TNNI3, TNNT2, TPM1, TTN, TTR
Column: 41390_2025_Article_3819.nxml-Table_1-Genes

Paper: PMC12106076
